Gene lists read by software from the paper's tables and supplementary files (Rummagene). Names were converted to human gene symbols, whatever the organism studied; row order is not kept.

Genes (7): ADRB2, CXCR4, DRD1, DRD4, HRH1, HTR2A, OPRD1
Column: fphar-12-726158.nxml--Genes
Caption: for molecular docking. The results of the binding energy computations can be obtained from **Table 4**  Molecular dockingADRB2CXCR4DRD1DRD4HRH1HTR2AOPRD1

Genes (327): A2ML1, ABAT, ABCA1, ABCB1, ABCB11, ABCC2, ABL1, ACHE, ACSL4, ACVR1, ACVRL1, ADA, ADH1A, ADH1B, ADH1C, ADORA1, ADORA2A, ADORA3, ADRA1A, ADRA1B, ADRA1D, ADRA2A, ADRA2B, ADRA2C, ADRB1, ADRB2, ADRB3, AGT, AGTR1, AGTR2, AKR1C2, AKT1, ALB, ALDH1A1, ALDH2, ALDH5A1, ALK, ALOX5, AMPD3, ANG, ANPEP, ANXA1, AOX1, APAF1, APLN, AR, ARAF, ARG1, ARG2, ATF1, ATF2, ATF3, ATF4, ATF6, ATM, AVP, AZIN1, BCHE, BCL2, BDNF, BGLAP, CACNA1C, CACNA1S, CACNB1, CACNG1, CALCA, CALM3, CALR, CALU, CAT, CBS, CDH5, CES1, CFTR, CHAT, CHRM1, CHRM2, CHRM3, CHRM4, CHRM5, CHRNA5, CHRNA7, CHRNA9, CHRNB2, CNR1, CNR2, COMT, COX4I1, COX5A, CPS1, CRBN, CREB1, CX3CR1, CXCR4, CYP11B1, CYP19A1, CYP27B1, CYP3A4, CYP51A1, DAB2, DARS2, DBH, DDC, DGUOK, DHFR, DNMT1, DRD1, DRD2, DRD3, DRD4, DRD5, ENPP1, EPHX2, EPX, ESR1, ESR2, F10, F12, F2, F3, F7, F9, FABP2, FADS1, FADS2, FBP1, FGF10, FGF2, FGFR1, FGFR2, FOS, GABRA1, GC, GNRH1, GOT1, GRIN2A, GRIN2B, GRIN3B, GSK3B, GSTP1, HDAC2, HDAC9, HINT1, HMGCR, HMOX1, HPD, HRH1, HRH4, HSD11B1, HTR1A, HTR1B, HTR1D, HTR2A, HTR2C, HTR3A, HTR3E, HTR4, HTR6, HTR7, IFNG, IGF1R, IL13, IL1B, IL2, INS, ITPR1, ITPR3, JUN, KCNA1, KCNA3, KCNE2, KCNH2, KCNJ11, KCNJ5, KCNMA1, KCNQ1, KLF4, LEF1, LIAS, LIPT1, LTA, LYZ, MAOA, MAOB, MAPK1, MGP, MLNR, MMP9, MPO, MTNR1A, MTNR1B, MTOR, MTTP, NAT1, NFATC1, NFKB1, NFKB2, NNMT, NOS2, NOS3, NOXO1, NQO1, NR1H4, NR1I2, NR3C1, NR3C2, NT5E, OPRD1, OPRK1, OPRM1, ORM1, ORM2, OTC, PADI4, PAH, PDE4A, PDE4D, PDE5A, PDE6A, PDE6B, PDXK, PGD, PGLYRP1, PGR, PIK3CA, PIK3CB, PIK3CD, PIK3R1, PIK3R3, PKLR, PKM, PLAT, PLD1, POLA1, POLB, POLE, POLE2, PPARD, PPARG, PPP2CA, PRKAA1, PRKAB1, PRKCA, PRKCB, PRKCD, PRKDC, PRLR, PROC, PROS1, PTGER1, PTGER2, PTGER3, PTGER4, PTGFR, PTGIR, PTGS1, PTGS2, PTH, RARA, RARB, RARG, RARRES1, RBP3, REN, RIPK1, RNASE1, RRM2, RRM2B, RSPO3, RXRA, RXRB, RYR1, S100A1, S100P, SCN10A, SCN11A, SCN9A, SFMBT1, SLC16A1, SLC16A7, SLC1A1, SLC29A1, SLC29A2, SLC5A6, SLC6A2, SLC6A3, SLC6A4, SLC7A1, SLC9A1, SLCO1B1, SLCO1B3, SMPD1, SOAT1, SST, SSTR2, SSTR5, TAC1, TACR1, TACR2, TAT, TERT, TF, TGFA, TH, THBD, TNF, TNFRSF11A, TNFSF11, TOP2A, TP63, TPH1, TPO, TRDMT1, TRPA1, TRPM8, TRPV1, TRPV3, TYMS, TYR, UGCG, UTP20, VCAM1, VDR, VKORC1, WLS, WNT4, XDH
Column: DataSheet2.XLS-Sheet1-interaction
Caption: Click here for additional data file

Paper: PMC8636748
